Gene lists read by software from the paper's tables and supplementary files (Rummagene). Names were converted to human gene symbols, whatever the organism studied; row order is not kept.

Genes (5): BTC, CXCL2, IL6, SLC9A1, STEAP2
Column: fncel-11-00022.nxml--Time_after_injury
Caption: Previous obtained microarray data (Yao et al., 20**1**)  Top differentially expressed genes4 weeksPCSK1KCNE1MOXD1SLC14A1BDNFARPP21REM2PPP1R17GRIK1TAF1DPVALBGADL1KCNA1PEX5LLOC102553868NRSN1GPR176VOM2R75LMOD3

Genes (13): CCL20, CSF2, CXCL2, CXCL3, EPHA4, GRB7, IGSF21, IL6, PLAUR, RECQL4, SLC16A13, UBA7, UBTF
Column: fncel-11-00022.nxml--Unnamed_2

Genes (15): CLIC3, COL25A1, ERAL1, ESRRG, HPGD, IL1RN, IL6, KCNH7, MMP9, PLAUR, PTGER2, RFX4, SLC14A1, SS18L1, TAF1D
Column: fncel-11-00022.nxml--Unnamed_3

Genes (18): ACVR1C, CXCL3, DMRT2, ERAL1, FSTL4, IL1RN, KNDC1, MMP9, MSX2, PLAUR, PRICKLE2, PRR15L, PRRT2, PTGER2, RAPGEFL1, TAF1D, UCN2, VGF
Column: fncel-11-00022.nxml--Unnamed_4

Genes (17): APBA2, DNAH7, ESRRG, GMEB2, GRIA2, IL1RN, MMP9, P2RX5, PCDH10, PCSK1, PTGER2, SFTPA1, SHROOM1, SLC14A1, SNRNP40, UCN2, VGF
Column: fncel-11-00022.nxml--Unnamed_5

Genes (18): CACHD1, CFAP100, FOXA3, MMP9, MYH3, PCSK1, PDE6A, PEX5L, PRXL2C, REM2, RYR3, SLC14A1, ST6GALNAC2, ST8SIA2, TAF1D, TTK, UCN2, XCL1
Column: fncel-11-00022.nxml--Unnamed_6

Genes (16): BDNF, C1QTNF4, CHRNA3, CNMD, MMP9, MOXD1, PCSK1, REM2, SLC14A1, SLC7A14, ST6GALNAC2, TAF1D, TRIM9, UBQLN2, UCN2, VGF
Column: fncel-11-00022.nxml--Unnamed_7

Genes (20): BDNF, C1QTNF4, CACHD1, CDH8, CDK5R2, DCDC2, GALNT13, GNMT, MMP9, MOXD1, PCSK1, PEX5L, PRRT4, REM2, RERE, SEL1L3, SLC14A1, ST6GALNAC2, TAF1D, TCF23
Column: fncel-11-00022.nxml--Unnamed_8

Genes (15): AQP3, BDNF, CRYBB1, DRD5, F9, GRIK1, KCNA1, KCNE1, MMP9, MOXD1, PCSK1, PEX5L, REM2, RLBP1, SLC14A1
Column: fncel-11-00022.nxml--Unnamed_9

Genes (17): ARPP21, BDNF, GADL1, GPR176, GRIK1, KCNA1, KCNE1, LMOD3, MOXD1, NRSN1, PCSK1, PEX5L, PPP1R17, PVALB, REM2, SLC14A1, TAF1D
Column: fncel-11-00022.nxml--Unnamed_10

Paper: PMC5301003
